Gene lists read by software from the paper's tables and supplementary files (Rummagene). Names were converted to human gene symbols, whatever the organism studied; row order is not kept.

Genes (5): AVPR2, RPGRIP1L, CATIP, HPR, MMP9
Column: v1.xml-TABLE_1-Gene

Paper: PMC13782724
